Paper: PMC4266927
Gene lists read by software from the paper's tables and supplementary files (Rummagene). Names were converted to human gene symbols, whatever the organism studied; row order is not kept.

Column: bsr034e159.pdf-0-Table_1_Primers_for_real-time_PCR_analysis; bsr034e159.nxml--Gene_name
Caption: to the manufacturer's instructions. The PCR primers were designed by Shanghai Invitrogen Co., Ltd (**Table 1**)  Primers for real-time PCR analysisGAPDHEP2FNCol ICTGFCOX2mPGES-1
Genes (5): CCN2, FN1, GAPDH, MT-CO2, PTGES
